Paper: PMC7748153 (part 4 of 6)
Source: Rummagene, which extracts columns of genes from supplementary tables. Genes are given as human symbols even where the study used another organism, and not in the table's order.

Column: pone.0242773.s025.xlsx-jvenn_overlap_data_S6-Krishnan_SFARI_Zhang
Caption: and 114 genes were found to be shared by all five shortlists (Fig 2, **S6 Table**)  Jvenn overlap data.This can be found in the supporting excel file.(XLSX)  Click here for additional data file
Genes (39): ADARB1, AHI1, CAMK4, CNGB3, CNTNAP4, CYLC2, DLX6, DNAH17, DRD1, GRIK3, GSTM1, GUCY1A2, ICA1, MEF2C, MOCOS, MTR, NEFL, NTNG1, PCCB, PCDHA10, PDE1C, POU3F2, PRKD1, PTGER3, RIT2, ROBO1, RPS6KA2, SLC1A1, ST8SIA2, SYN2, THRA, TRPC6, TTI2, TUBGCP5, USP45, VLDLR, WNT2, ZNF804A, ZWILCH

Column: pone.0242773.s025.xlsx-jvenn_overlap_data_S6-Krishnan_SFARI_Duda
Caption: and 114 genes were found to be shared by all five shortlists (Fig 2, **S6 Table**)  Jvenn overlap data.This can be found in the supporting excel file.(XLSX)  Click here for additional data file
Genes (12): APBA2, CBLN1, CDH10, CDH13, CSMD1, DNER, KCNJ10, NXPH1, PCDH10, PCDHAC2, SLC25A27, TSPAN7

Column: pone.0242773.s025.xlsx-jvenn_overlap_data_S6-Krishnan_Zhang_Duda
Caption: and 114 genes were found to be shared by all five shortlists (Fig 2, **S6 Table**)  Jvenn overlap data.This can be found in the supporting excel file.(XLSX)  Click here for additional data file
Genes (269): ACTL6B, AK5, AKAP5, AMPH, ANO3, APBA1, APBB2, ARHGAP20, ARPP21, ATXN1, B3GALT1, B3GALT2, B3GAT1, B4GALNT1, BBS7, BCL9, BHLHE22, BICD1, BPNT2, BRSK2, BTBD3, BTBD8, CACNB4, CADPS, CAMK1G, CAMK2N1, CAMKK2, CBLN4, CCK, CDK14, CDK5R1, CDKL2, CELF3, CERS6, CHGB, CHL1, CHN2, CHST1, CNIH3, CNNM1, CNTN2, CPLX2, CRH, CSRNP3, CXXC4, CYRIA, DGKB, DGKG, DGKI, DLX5, DNM3, DPYSL4, DRP2, DUSP8, EFNA3, EGR3, ELMOD1, ELOVL4, ENC1, ENOX1, ENTREP2, EPB41L1, EPHA3, EPHA5, EPN2, ERC1, ETNK1, FAM110B, FAM131A, FAM131B, FBXL2, FGF12, FGF14, FLRT1, FLRT2, FSTL5, FUT9, GABRD, GARNL3, GAS7, GFRA2, GMCL1, GPR22, GPR88, GPRASP1, GREM2, GRIK1, GRK3, GUCY1A1, HLF, HMGCLL1, HPCA, HPCAL4, HS3ST2, INA, IRS1, JAKMIP3, KCNAB1, KCNC1, KCNH1, KCNIP2, KCNJ9, KCNK2, KIAA0319, KIAA0408, KLHL1, KLHL29, LAMP5, LINGO2, LMO3, LMO4, LONRF2, LRRN1, LRRN2, LRRN3, LRRTM2, LY6H, MAGI2, MAP3K9, MAP6, MAP7D2, MAPK4, MARCKS, MMP16, MPPED1, MTCL3, MTMR7, MTMR9, MTUS2, MYRIP, NAP1L2, NAP1L3, NCALD, NCAM1, NCAN, NECTIN3, NEFM, NEUROD1, NEUROD2, NEUROD6, NOVA2, NPAS4, NPTX1, NPTX2, NPY, NPY5R, NREP, NRSN1, NUDT11, OLFM3, OPCML, PAK6, PALM2AKAP2, PCDH7, PCGF6, PCNX2, PDE1A, PDZRN4, PEG3, PEX5L, PGAP1, PGBD5, PHACTR1, PHLPP2, PIK3R3, PKIA, PKNOX2, PKP4, PLCB4, PLCXD3, PNMA8A, POLR3F, POU3F1, PPP1R9A, PPP2R2C, PPP4R4, PRKCA, PTPRN2, PTPRR, PURA, RAB15, RAB6A, RALYL, RASAL2, REEP2, RGS17, RIMBP2, RNF170, RNFT2, RPH3A, RPRM, RUNDC3B, RYBP, SALL2, SATB1, SCAPER, SCN2B, SCN3B, SELENOI, SEMA4F, SERTM1, SEZ6, SEZ6L, SH3GL3, SHROOM2, SLC17A6, SLC23A2, SLC24A4, SLC32A1, SLC35F1, SLC6A15, SLC8A2, SLCO1C1, SLITRK3, SLITRK4, SMPD3, SNAP91, SNCA, SNN, SNPH, SOBP, SORBS2, SORCS3, SOX11, SPATA2, SPOCK2, SPOCK3, SPRED2, SPTBN4, SRSF12, SSTR2, ST6GAL2, ST6GALNAC5, ST8SIA1, STMN4, SUSD4, SV2B, SYNPR, SYT13, SYT4, TAC1, TACC2, TAFA1, TBC1D30, TGS1, TMCC2, TMEFF1, TMEM121B, TMEM151B, TMEM68, TMEM74, TOX, TRHDE, TRIM2, TRO, TSPOAP1, TTLL7, TUB, UGT8, ULK2, UNC5C, VAMP2, VGF, WSCD2, YPEL4, ZCCHC12, ZCCHC7, ZFP37, ZMAT4

Column: pone.0242773.s025.xlsx-jvenn_overlap_data_S6-SFARI_Zhang_Duda
Caption: and 114 genes were found to be shared by all five shortlists (Fig 2, **S6 Table**)  Jvenn overlap data.This can be found in the supporting excel file.(XLSX)  Click here for additional data file
Genes (32): AKAP9, ALDH5A1, ATXN7, BAIAP2, CNTN3, CTTNBP2, DIXDC1, DNMT3A, EXOC6B, FMR1, GPD2, KDM4C, KDM5B, KRR1, MBOAT7, MSANTD2, NIPA1, NLGN3, NUAK1, PPP1R1B, SBF1, SEMA5A, SETD1B, SLC16A7, TAFA2, TBC1D23, TERF2, TET2, TSHZ3, ZNF292, ZNF385B, ZSWIM6

Column: pone.0242773.s025.xlsx-jvenn_overlap_data_S6-Exac_Krishnan_SFARI_Zhang
Caption: and 114 genes were found to be shared by all five shortlists (Fig 2, **S6 Table**)  Jvenn overlap data.This can be found in the supporting excel file.(XLSX)  Click here for additional data file
Genes (27): AFF2, APBB1, ASTN2, ATP2B2, CACNA1A, CAMK2A, CHD7, CLSTN3, EPHB2, ERBB4, FGD1, GABRA1, GABRG3, GRIN1, GRIN2B, IL1RAPL2, KAT6A, KIT, NOS1, NTRK3, OFD1, PDE4A, PRKCB, PTPRB, SAE1, SLIT3, STXBP1

Column: pone.0242773.s025.xlsx-jvenn_overlap_data_S6-Exac_Krishnan_SFARI_Duda
Caption: and 114 genes were found to be shared by all five shortlists (Fig 2, **S6 Table**)  Jvenn overlap data.This can be found in the supporting excel file.(XLSX)  Click here for additional data file
Genes (13): DAB1, DPYSL3, DSCAM, ELAVL2, FRMPD4, GABBR2, GABRB1, GRIN2A, KHDRBS3, LRRC7, MAP2, NF1, SETBP1

Column: pone.0242773.s025.xlsx-jvenn_overlap_data_S6-Exac_Krishnan_Zhang_Duda
Caption: and 114 genes were found to be shared by all five shortlists (Fig 2, **S6 Table**)  Jvenn overlap data.This can be found in the supporting excel file.(XLSX)  Click here for additional data file
Genes (200): AAK1, ACVR1B, ACVR2A, ADAM22, ADCY1, ADD2, ADGRB2, ADGRB3, ADGRL2, ADGRL3, AFF3, AJAP1, AKAP6, AP3B2, APC2, ARHGEF12, ARHGEF7, ARID1A, ARID2, ARID4B, ARK2C, ASIC1, ASTN1, ATP2B1, B4GALT6, BACH2, BCL11B, BSN, CA10, CACNA2D2, CACNB1, CACNG3, CALB1, CDK12, CELF2, CELSR2, CELSR3, CLCN4, CLIP3, CLOCK, CNOT4, CPEB2, CPNE4, CRHBP, CSMD3, DBN1, DCLK1, DCLK2, DLG2, DLG3, DNAJC6, DOCK3, DOCK9, DPF1, EFNB2, ELAVL4, ELMO1, EPHA4, EPHA7, EPHB1, ERC2, ETV1, ETV5, FAM169A, FAT3, FGF13, FLRT3, FRMD4A, FRY, GABRB2, GABRG2, GAD2, GATAD2B, GPM6A, GRAMD1B, GRIA2, GRIA3, GRM2, GRM3, HCFC2, HDGFL3, HECTD2, HECW1, HIVEP2, HSPA12A, JAKMIP2, JPH3, JPH4, KALRN, KBTBD2, KCNA2, KCNA4, KCNA6, KCNIP4, KCNJ3, KCNV1, KIF1A, KIF5A, KLF12, KLF7, L1CAM, LDB2, LGI1, LHX2, LHX6, LNPEP, LRCH2, LRRC4C, LRRTM4, MAP1B, MAP3K12, MCF2L, MLLT3, MPPED2, MYEF2, MYT1, NAV1, NAV3, NCOA1, NEDD4L, NELL2, NEXMIF, NFASC, NMNAT2, NOL4, NOVA1, OLFM1, PAK3, PAK5, PCDH17, PCLO, PCSK2, PDE10A, PDE1B, PDE2A, PDE4D, PDE8B, PDS5B, PIP4K2B, PLPPR4, PLXNA2, PLXNC1, PPFIA2, PPFIA3, PPM1E, PRKAR2B, PRMT8, PSD, PTPRD, PTPRZ1, PURG, RALGAPB, RALGPS1, RAPGEF5, RBFOX2, RICTOR, RIMS2, RIMS4, RORB, RPS6KA5, RTN1, RUNX1T1, RYR2, RYR3, SCN3A, SERPINI1, SGIP1, SIPA1L1, SLC17A7, SLC2A13, SLC4A4, SLC8A1, SLIT1, SLIT2, SLITRK1, SNX27, SORCS1, SP4, SPTBN2, SRCIN1, SRPK2, ST8SIA3, STXBP5L, THSD7A, TIAM1, TLE4, TLN2, TMEM132D, TNIK, TNKS, TOX3, TRIM9, USP22, XKR6, ZCCHC14, ZDHHC17, ZFPM2, ZFYVE9, ZNF236, ZNF711

Column: pone.0242773.s025.xlsx-jvenn_overlap_data_S6-Exac_SFARI_Zhang_Duda
Caption: and 114 genes were found to be shared by all five shortlists (Fig 2, **S6 Table**)  Jvenn overlap data.This can be found in the supporting excel file.(XLSX)  Click here for additional data file
Genes (114): AFF4, ANKRD11, APC, ARID1B, ASAP2, ASH1L, ASXL3, BAZ2B, BIRC6, BRD4, BTAF1, CASK, CDC42BPB, CDK13, CHD3, CHD8, CIC, CMIP, CREBBP, CSNK1E, CTCF, DAGLA, DCUN1D1, DDX3X, DLGAP3, DMXL2, DOCK4, DPYSL2, DST, DYNC1H1, EHMT1, EP400, EPC2, EXOC5, EXT1, FBXO11, FOXP1, FOXP2, GDA, GGNBP2, GIGYF2, GPHN, GRIP1, GSK3B, HCFC1, HCN1, HECW2, HERC2, HNRNPU, HOMER1, HUWE1, INTS6, IRF2BPL, JARID2, JMJD1C, KATNAL1, KDM4B, KDM6A, KDM6B, MBD5, MED13, MED13L, MEIS2, MRTFB, NCOR1, NEO1, NIPBL, NLGN2, NR4A2, NSD1, OCRL, OGT, OPHN1, PACS1, PDZD4, PHF3, PHIP, PLXNA4, POGZ, PRICKLE1, PRICKLE2, PRPF39, PTBP2, QRICH1, RAI1, RB1CC1, RBM27, SETD2, SHANK3, SMARCA2, SMARCC2, SPAST, SRSF11, STXBP5, TANC2, TAOK2, TLK2, TOP1, TRIM33, TRIP12, TSC1, UBN2, UBR5, UPF2, USP15, USP7, WAC, WDR26, YEATS2, YTHDC2, YY1, ZBTB20, ZNF462, ZNF827

Column: pone.0242773.s025.xlsx-jvenn_overlap_data_S6-Krishnan_SFARI_Zhang_Duda
Caption: and 114 genes were found to be shared by all five shortlists (Fig 2, **S6 Table**)  Jvenn overlap data.This can be found in the supporting excel file.(XLSX)  Click here for additional data file
Genes (51): ARHGAP33, BCL11A, CACNB2, CHRNA7, CLSTN2, CNR1, CNTN6, CNTNAP2, DLX2, ELAVL3, FEZF2, FOXG1, GABRA3, GAD1, GAP43, GLRA2, GPR85, GRID1, GRM8, KCND3, KHDRBS2, LRFN5, LRRC4, MAGEL2, MECP2, MEGF11, NAV2, NELL1, NOS1AP, NR2F1, NR3C2, NRCAM, PCDH8, RIMS1, RIMS3, SEZ6L2, SHANK2, SLC1A2, SLC24A2, SLC30A3, SLC4A10, SLITRK5, SRRM4, STX1A, SYN1, SYN3, SYNE1, SYNJ1, SYT17, VIP, WASF1

Column: pone.0242773.s025.xlsx-jvenn_overlap_data_S6-Exac_Krishnan_SFARI_Zhang_Duda
Caption: and 114 genes were found to be shared by all five shortlists (Fig 2, **S6 Table**)  Jvenn overlap data.This can be found in the supporting excel file.(XLSX)  Click here for additional data file
Genes (114): AGAP1, ANK2, ANK3, ANKS1B, ARHGAP32, ARHGEF9, ARNT2, ATP1A3, ATP8A1, ATRNL1, ATRX, AUTS2, BDNF, CACNA1B, CACNA1C, CACNA1D, CACNA1G, CACNA2D1, CACNA2D3, CADM1, CADM2, CAMK2B, CAMSAP2, CAMTA1, CDH8, CDH9, CELF4, CHD5, CLASP1, CNKSR2, CNTN4, CPEB4, CTNNA2, CTNND2, CUX2, DAPK1, DCX, DIP2C, DLG4, DLGAP1, DLGAP2, DLX1, DMD, DPP10, DPP6, DYRK1A, GABRA4, GABRA5, GABRB3, GALNT13, GRIA1, GRIK2, GRIK5, GRM1, GRM5, GRM7, HDAC4, IL1RAPL1, ITPR1, KCNB1, KCND2, KCNMA1, KCNQ2, KCNQ3, KIF21B, KIF5C, KIRREL3, MAPK8IP2, MARK1, MYH10, MYO16, MYO5A, MYT1L, NBEA, NEGR1, NFIB, NFIX, NLGN1, NPAS2, NRXN1, NRXN2, NRXN3, PCDH19, PCDH9, PDE4B, PHF2, PLCB1, PSD3, PTPRT, RAPGEF4, RBFOX1, RELN, RERE, RFX3, RGS7, RNF38, ROBO2, SATB2, SCN1A, SCN2A, SCN8A, SLC12A5, SLC6A1, SNAP25, SOX5, SRGAP3, SYT1, TBR1, TCF4, TNRC6B, TRIO, UNC13A, WDFY3, ZMYND11

Column: pone.0242773.s044.xlsx-s25_genelists_overlap-BD
Caption: with genes which were known to have sex-biased expression in prenatal male and female (**S25 Table**)  Gene lists for sex-biased expression in male and female prenatal brain, sex-biased splicing, and psychiatric conditions from Psygenet, and peripheral conditions from Harmonizome database.These are found in the supporting excel file.(XLSX)  Click here for additional data file
Genes (489): ABCA13, ABCB1, ABCB4, ACADS, ACE, ACTB, ADARB1, ADCY2, ADCY3, ADCY8, ADCYAP1, ADM, ADRA1A, ADRA2C, ADRB2, AFG1L, AGT, AHI1, AKAP10, AKR1C3, AKR1C4, AKT1, AKT2, ALDH2, ALOX12, ANK3, ANKK1, APOD, APOE, APP, ARHGEF10, ARRB2, ARTN, ASMT, ASTN2, ATF4, ATF5, ATP1A1, ATP1A2, ATP1A3, ATP2A2, AVP, AVPR1B, BAG1, BCHE, BCL2, BCL9, BCR, BDKRB2, BDNF, BHLHE40, BHLHE41, BID, BMAL1, BMAL2, BRCA2, BRD1, C9orf72, CACNA1A, CACNA1B, CACNA1C, CACNB2, CACNG5, CALB1, CALCA, CALM2, CALR, CAMK2A, CARTPT, CASP8, CBS, CCKAR, CCL2, CDH17, CDH7, CHMP1B, CHRFAM7A, CHRM2, CHRM3, CHRNA2, CHRNA6, CHRNA7, CHRNB3, CLEC10A, CLOCK, CNR1, CNR2, CNTN4, CNTN6, CNTNAP2, COMT, CREB1, CREBBP, CREM, CRH, CRHBP, CRHR1, CRHR2, CRY1, CRY2, CSMD1, CSNK1D, CSNK1E, CSRP1, CTLA4, CTNND2, CUX2, CXCL8, DAO, DAOA, DAZAP1, DBH, DBN1, DBNL, DCLK1, DCTN5, DDC, DGKB, DGKH, DIO2, DISC1, DKK4, DLG2, DLG3, DLG4, DLX1, DNAH8, DNAJB1, DNMT1, DOCK9, DOK5, DORIP1, DPYSL2, DRD1, DRD2, DRD3, DRD4, DRD5, DSCAM, DTNBP1, DUSP6, EGR2, EGR3, EHHADH, ERBB3, ERBB4, ERVW-1, ESR1, F9, FABP7, FADS2, FBXL3, FEZ1, FGF17, FGF20, FGFR1, FGFR2, FKBP1A, FKBP5, FMR1, FOXO3, FOXP2, FOXP3, FYN, FZD4, G6PD, GABRA1, GABRA3, GABRA5, GABRB1, GABRB2, GABRB3, GABRG1, GABRR1, GABRR2, GAD1, GAL, GAP43, GCH1, GDNF, GFAP, GHRH, GLO1, GLYAT, GNAL, GNB1L, GNB3, GPR50, GPR78, GPRC5D, GPRIN2, GRIA1, GRIA2, GRIA3, GRIA4, GRID1, GRIK1, GRIK2, GRIK3, GRIK4, GRIK5, GRIN1, GRIN2A, GRIN2B, GRIN3A, GRK2, GRK3, GRM3, GRM4, GRM5, GRM7, GRN, GSK3B, GSTM1, GSTT1, GSTZ1, HCAR2, HCAR3, HIF1A, HINT1, HIP1R, HLA-DRB1, HLA-DRB4, HLA-E, HLA-G, HMGXB4, HPGDS, HSP90B1, HSPA4, HSPA5, HTR1A, HTR1B, HTR2A, HTR2C, HTR3A, HTR3B, HTR4, HTR5A, IFNA1, IFNG, IFT27, IGF1, IGFBP2, IL1B, IL1RN, IL2RB, IL6, IMPA1, IMPA2, IMPACT, INPP1, INS, ISL1, ITGA9, ITGAM, ITIH1, ITIH3, ITIH4, ITPR1, KCNN3, KCNQ2, KCNQ3, KCTD12, KLK8, LARS2, LBX1, LDHA, LHX5, LMAN2L, MAGI1, MAGI2, MAOA, MAOB, MAP2, MAPK1, MAPT, MBD5, MBL2, MC2R, MC5R, MCHR1, MCHR2, MDGA1, ME2, MFGE8, MLC1, MLLT3, MMP10, MMP3, MMP9, MPPE1, MT-ND1, MTHFD1, MTHFR, MTR, NAPG, NCAM1, NCAN, NCOR2, NCS1, NDST3, NDUFV1, NDUFV2, NDUFV3, NEDD4, NEFL, NEFM, NEK4, NFIX, NLGN1, NNMT, NOD2, NOS3, NOTCH4, NPAS2, NPAS3, NR1D1, NR2E1, NR3C1, NR3C2, NR4A2, NRG1, NRG3, NRGN, NRTN, NRXN1, NTF3, NTF4, NTNG2, NTRK2, OPRK1, OTX2, P2RX7, PAH, PALB2, PAWR, PBRM1, PCLO, PCNT, PDE10A, PDE4A, PDE4B, PDE9A, PDLIM5, PDYN, PER2, PER3, PFKFB3, PFKL, PGAM1, PGP, PHETA1, PI4K2B, PIK3C3, PIP4K2A, PIP4K2C, PLA2G1B, PLA2G2A, PLA2G4A, PLA2G6, PLCB1, PLCG1, PLCXD3, PMCH, POLG, POMC, PON1, POU3F2, PPARD, PPID, PPP1R1B, PPP2R2C, PPP3CC, PREP, PRKCI, PRKCZ, PRODH, PROKR2, PSEN2, PSPN, PTGDS, PTPA, RACK1, RAPGEF5, RARA, RASGRF1, RASGRP1, RELN, REN, RFX4, RGS4, RNF41, ROR1, RORA, RTN4, S100A10, S100B, S1PR1, SAT1, SCN8A, SEC24C, SERPINA1, SEZ6L, SFRP1, SHOX2, SIRT1, SLC12A6, SLC17A6, SLC17A7, SLC18A1, SLC18A2, SLC1A1, SLC1A2, SLC1A3, SLC1A4, SLC1A6, SLC20A2, SLC22A16, SLC25A4, SLC39A3, SLC6A13, SLC6A2, SLC6A3, SLC6A4, SMS, SNAP25, SOD1, SOD2, SORCS2, SP4, SP8, SPR, SRD5A1, SRRT, SRSF3, SST, SSTR5, ST3GAL1, ST8SIA2, STAB1, SYN2, SYN3, SYNE1, SYNGR1, TAAR6, TACR1, TAP2, TCF4, TCF7L2, TDO2, TGFB1, TGM2, TH, TIMELESS, TLL2, TLR2, TLR4, TMSB10, TNF, TOM1, TPH1, TPH2, TPO, TRPC7, TSHZ1, TSNAX, TSPAN8, TSPO, TUBA8, UCP2, UHMK1, ULK4, USP46, VAMP2, VAMP3, VAPA, VDR, VEGFA, VGF, VIP, VIPR2, WFS1, WHRN, XBP1, YWHAE, YWHAH, YWHAZ, ZDHHC8, ZNF804A

Column: pone.0242773.s044.xlsx-s25_genelists_overlap-SCZ
Genes (824): ABCA1, ABCA13, ABCB1, ACE, ACHE, ACP1, ACSL4, ACSL6, ACSM1, ACTB, ACTR2, ADAM12, ADAMTS12, ADAMTSL3, ADARB1, ADCYAP1, ADCYAP1R1, ADK, ADM, ADNP, ADNP2, ADORA1, ADORA2A, ADRA1A, ADRA2A, ADRB3, ADSS2, AGA, AGER, AGXT2, AKAP5, AKR1A1, ALDH1A1, ALDH1A2, ALDH3A1, ALDH3B1, ALK, ALOX12, AMACR, AMBRA1, ANK3, ANKK1, AP3M1, APBA2, APC, APOD, APOH, AQP4, AR, ARC, ARHGAP1, ARHGAP18, ARHGAP32, ARHGEF11, ARRB2, ARVCF, ASAH1, ASTN2, ATF4, ATM, ATOH7, ATP2A2, ATXN2, AUTS2, AVPR1A, B2M, B3GAT1, B3GAT2, B3GNT2, BACE1, BAG1, BCL11A, BCL2, BCL9, BECN1, BHLHE40, BID, BIK, BLOC1S1, BLOC1S3, BRAP, BRCA1, BRCA2, BRD1, BSG, BTBD9, BTC, C1QA, C1QB, C1QTNF3, C4BPA, C4BPB, C9orf72, CABIN1, CACNA1B, CACNA1C, CACNA1F, CACNB2, CACNG2, CACNG5, CACNG8, CADPS2, CALB1, CALM1, CALY, CAMKK2, CARTPT, CASP3, CAV1, CBS, CCDC68, CCDC86, CCK, CCKAR, CCNA2, CCND1, CCND2, CCR5, CD14, CD163, CD48, CD99, CDC25C, CDC42, CDC42EP3, CDC42SE2, CDK16, CDK5, CDK5R1, CDKN1C, CEACAM21, CELSR1, CETN1, CGNL1, CHAT, CHEK1, CHGA, CHGB, CHRFAM7A, CHRM1, CHRM2, CHRM4, CHRM5, CHRNA3, CHRNA4, CHRNA5, CHRNA7, CHRNB2, CKB, CLDN11, CLDN5, CLOCK, CLU, CLVS2, CMYA5, CNIH3, CNIH4, CNNM2, CNP, CNPPD1, CNR2, CNTF, CREB1, CREBBP, CREM, CRH, CRMP1, CRP, CRYZ, CSF2, CSF2RA, CSF2RB, CSMD1, CSMD2, CSNK1D, CSNK1E, CSPG5, CTCF, CTLA4, CTNNA2, CTNNB1, CTNND2, CTRL, CTSK, CTXN3, CYFIP1, CYP1A2, CYP26B1, CYP26C1, CYP2D6, CYP2E1, CYP3A4, CYP3A5, DAAM2, DAZAP1, DBI, DBN1, DCC, DCDC2, DCLK1, DDC, DDO, DDR1, DGCR6, DGCR8, DGKH, DICER1, DIO3, DKK3, DKK4, DLG2, DLG3, DLG4, DLGAP1, DLGAP2, DLL4, DLX1, DNM1, DNMT1, DNMT3B, DNMT3L, DOCK4, DROSHA, DUSP6, DYM, EFCAB11, EFNB2, EGF, EGR1, EGR2, EGR3, EGR4, EIF2S1, ELAVL2, ELOVL5, EML5, EMX2, EN1, EN2, ENO1, ENO2, ENTPD4, ERBB3, ERBB4, ERVW-1, ESR1, ESR2, ESS2, ETNPPL, FAAH, FABP3, FABP5, FABP7, FADS1, FADS2, FAS, FBP1, FBXO45, FCGR2A, FEZ1, FGF2, FGFR2, FHIT, FLNB, FMR1, FN1, FOLH1, FOXP2, FSTL1, FUT8, FXYD1, FXYD6, FYN, FZD3, GABARAP, GABBR1, GABRA1, GABRA4, GABRA5, GABRB1, GABRB3, GABRG2, GABRR1, GAP43, GAS2L1, GCH1, GCLC, GCLM, GDNF, GEMIN4, GFAP, GFRA1, GFRA2, GFRA3, GHRL, GJA5, GJA8, GJD2, GLO1, GLRA2, GLS, GLS2, GLUL, GNAL, GNAO1, GNAS, GNB1L, GNB3, GNPAT, GPM6A, GPR50, GPR78, GPS1, GPX1, GRB10, GRB2, GRIA1, GRIA2, GRIA3, GRIA4, GRID1, GRIK1, GRIK3, GRIK4, GRIN2A, GRIN2C, GRIN3A, GRIP1, GRK3, GRK6, GRM1, GRM4, GRM5, GRM7, GRM8, GRN, GSN, GSS, GSTA1, GSTM1, GSTM2, GSTP1, GSTT1, GSTT2, H1-4, H1-5, H2AX, H2BC11, HAGH, HAPLN3, HCAR3, HCRTR1, HDAC1, HDAC2, HDAC3, HDAC4, HDAC9, HERC2, HFE, HHAT, HK1, HLA-A, HLA-B, HLA-C, HLA-DPB1, HLA-DQB1, HLA-DRB4, HLA-E, HMGA1, HMOX1, HOMER1, HOMER2, HPGDS, HPS4, HRH2, HSPA12A, HSPA1A, HSPA1B, HSPA1L, HSPA9, HTR1A, HTR1D, HTR1F, HTR2C, HTR3A, HTR3B, HTR3D, HTR3E, HTR4, HTR5A, ICAM1, IDE, IFNG, IFNL3, IGF2, IGF2BP2, IL10, IL10RA, IL12B, IL17C, IL18, IL18R1, IL19, IL1A, IL2, IL2RG, IL3, IL3RA, IL4, IMPA2, IPO5, ITGA8, ITGAM, ITGB3, ITIH1, ITIH3, JAG1, JAG2, JARID2, JUN, KAT8, KCNH1, KCNH2, KCNH6, KCNJ10, KCNJ3, KCNN3, KCNQ2, KCNQ3, KCNS3, KCTD12, KIF17, KIF2A, KLF5, KLK8, KMO, KMT2A, KPNA3, KREMEN1, LARS2, LASP1, LCN2, LEP, LHX6, LIFR, LILRB1, LMAN2L, LMOD2, LMX1A, LMX1B, LPAR1, LPL, LRP2, LRP8, LRRK2, LRRTM1, LSAMP, LTA, LYRM4, MAD1L1, MAG, MAGEL2, MAGI1, MAGI2, MAOA, MAP2, MAP2K7, MAP6, MAPK1, MAPK14, MAPK3, MAPK8, MARK2, MBD2, MBNL1, MBP, MC5R, MCAT, MCHR1, MCHR2, MCTP2, MDGA1, MDH1, MDK, ME2, MED12, MED15, MEGF10, MICB, MIF, MLC1, MMP3, MMP9, MOBP, MOG, MPC2, MPZL1, MSRA, MSRB1, MSS51, MT-ATP6, MTHFD1, MTNR1A, MTNR1B, MTR, MYH9, MYO16, MYO5B, MYO9B, MYT1L, NALCN, NAV1, NAV2, NCAM1, NCAN, NCS1, NDE1, NDEL1, NDP, NDST3, NDUFS1, NDUFS7, NDUFV1, NEFL, NEUROG1, NFASC, NGFR, NLGN1, NLGN2, NNMT, NOS1AP, NOTCH4, NPAS1, NPAS2, NPAS3, NPAS4, NPS, NPSR1, NPTN, NPY, NPY1R, NQO1, NQO2, NR2E1, NR4A2, NRN1, NRXN2, NRXN3, NSF, NTRK2, NTRK3, NTS, NUFIP2, NUMBL, OLIG2, OPA1, OPCML, OPRK1, OPRM1, OTX2, OXSR1, OXT, PADI2, PADI4, PAFAH1B1, PAH, PALB2, PANK2, PANX2, PARL, PAWR, PAX6, PBRM1, PCDH17, PCDH8, PCK1, PCNT, PDE4A, PDE4D, PDE7B, PDGFRB, PDIK1L, PDLIM5, PDYN, PDZK1, PEA15, PEMT, PER3, PEX19, PHOX2B, PI4K2B, PI4KA, PICK1, PIK3C3, PIK3CA, PINK1, PIP4K2A, PIP4K2C, PITX3, PKNOX2, PLA2G1B, PLA2G4A, PLA2G4B, PLA2G4C, PLA2G4D, PLA2G6, PLA2G7, PLAA, PLAT, PLEKHA6, PLG, PLLP, PLP1, PLSCR4, PMP2, PNOC, PNPO, PON1, PPARA, PPARG, PPARGC1A, PPIA, PPP1R1B, PPP1R9B, PPP2R2B, PPP3CC, PPP3R1, PRDX6, PRKCA, PRL, PRODH2, PRSS16, PSAT1, PSD, PSD3, PSEN2, PTGDS, PTGER3, PTGS1, PTGS2, PTPN1, PTPN21, PTPN5, PTPN6, PTPRA, PTPRZ1, QKI, R3HDML, RAI1, RANBP1, RANBP9, RAPGEF5, RAPGEF6, RARA, RASD2, RBP1, RCBTB1, RELA, REST, RETREG2, RGS10, RGS2, RGS5, RHD, RIMS2, RIMS3, RTKN2, S100A9, S100B, SAT1, SBNO2, SCGB1A1, SDCCAG8, SDHA, SEMA3A, SEMA3D, SERPINI1, SETD1A, SETDB1, SH3PXD2A, SHANK1, SHMT1, SHOX2, SIGMAR1, SIRPB1, SIRT1, SIRT5, SLC12A2, SLC12A5, SLC17A6, SLC17A7, SLC18A1, SLC18A2, SLC1A2, SLC1A3, SLC1A4, SLC1A5, SLC1A6, SLC23A3, SLC25A1, SLC25A12, SLC25A27, SLC30A3, SLC30A8, SLC32A1, SLC38A2, SLC6A11, SLC6A12, SLC6A13, SLC6A2, SLC6A5, SLC6A9, SLC7A10, SLIT3, SMAD5, SMARCA2, SNAP29, SNCB, SNX31, SOCS2, SOD1, SOD2, SOX10, SOX5, SOX6, SP1, SP3, SPTBN2, SRD5A2, SREBF1, SREBF2, SRGAP3, SRR, SRSF10, SST, ST3GAL1, ST6GALNAC1, ST8SIA2, ST8SIA4, STH, STON2, STX1A, STXBP1, SULT4A1, SV2A, SYN1, SYN3, SYNGAP1, SYNGR1, SYT11, TAAR1, TACR1, TACR3, TAP1, TAP2, TAPBP, TBP, TBX1, TCF4, TCF7L2, TCP1, TDO2, TENM4, TET1, TF, TFAP2A, TGFB1, TGFBR2, TGM2, TIGAR, TIMP4, TLL1, TLR2, TLR3, TLR4, TMEM245, TMSB10, TNFRSF1A, TNFRSF1B, TNFSF13, TNIK, TNXB, TOP3B, TPH2, TPI1, TPT1, TREM1, TRMT2A, TRPM1, TSNARE1, TSNAX, TSPAN8, TTR, TXNDC5, TYR, TYROBP, UCP2, UFD1, UHMK1, ULK4, UNC5C, USP46, VAMP1, VAMP2, VAMP7, VDR, VEGFA, VGF, VIP, VLDLR, VRK2, VSNL1, WNK3, WNK4, WNT2, XBP1, XRCC1, XRCC4, YWHAE, YWHAH, ZDHHC8, ZIC2, ZNF74, ZSCAN31

Column: pone.0242773.s044.xlsx-s25_genelists_overlap-MDD
Genes (251): ABCB1, ABI3BP, ACE, ACP1, ACSM1, ADCY5, ADCY7, ADRA1A, ADRB3, AKAP8, ANPEP, APAF1, APRT, ARRB1, ARSA, ARTN, ATP7B, AVP, BCL9, BCR, BDKRB2, BDNF, BMP7, CACNA1C, CAMK2A, CAT, CC2D1A, CCKAR, CCL2, CCL24, CCND1, CD34, CDH7, CDKN2A, CHRM3, CLOCK, CMYA5, CNP, CNR1, CNTNAP2, COMT, CREB1, CREM, CRH, CRHBP, CRHR1, CRP, CRYZ, CSF2RB, CSNK1D, CTLA4, CTNND2, CUX1, CXCL10, CYP2C19, CYP2C9, CYP2D6, DAOA, DBH, DCANP1, DDC, DDIT4, DEAF1, DISC1, DLG2, DLG3, DLG4, DRD2, DRD3, DRD4, DTNBP1, EDEM1, EDN1, EGF, EGFR, EHD3, EIF4B, EMP1, ENPEP, ERBB3, ESR2, FAAH, FGFR1, FKBP4, FKBP5, FMR1, FOS, FOXD3, FOXP2, FREM3, GABBR2, GAD1, GALR2, GCH1, GDE1, GDNF, GFAP, GJA1, GLT8D1, GMIP, GNB1L, GNB3, GPRC5D, GRIA2, GRIA4, GRIK4, GRK5, GRM5, GRM7, GSK3B, HDAC5, HIF1A, HLF, HOMER1, HP, HPSE, HSP90AA1, HSPA12A, HSPA1A, HSPA1B, HSPA1L, HSPA4, HTR1A, HTR1B, HTR2A, HTR2C, HTR3A, HTR3B, IFNA1, IFNG, IFNL3, IKBKE, IL10, IL11, IL19, IL1B, IL20, IL24, IL2RA, IL6, IRF7, ITIH1, KALRN, KDR, KMO, KPNA3, KYAT1, KYAT3, KYNU, LDHA, LEP, LHPP, LRP1, LRP8, LSAMP, LTA, M6PR, MAOA, MAOB, MAP2, MAP2K1, MCTP2, MDGA1, MDM4, MED12, MMP8, MORC1, MTHFR, MTOR, MYT1L, NCAM1, NDUFV1, NDUFV2, NEFL, NELL1, NPAS3, NPY, NR3C1, NR3C2, NR4A2, NTF3, NTM, NTRK2, NTRK3, OAS2, OXT, OXTR, PAWR, PCLO, PCNT, PDE11A, PDLIM5, PDYN, PEA15, PEX19, PFKFB3, PINK1, PLCB1, PLG, POU3F1, PRIMA1, PRKCB, PROK2, PROM1, PSMB4, PTGS2, PTPRR, PTX3, QKI, RAPGEF5, RAPH1, REEP5, RELN, REST, RNF41, S100A10, S100B, SAT1, SEC24C, SERPINE1, SGK1, SLC17A6, SLC1A6, SLC5A7, SLC6A13, SLC6A15, SLC6A2, SLC6A4, SLIT3, SOX9, SRRT, SST, SSTR5, TBX21, TDO2, TEF, TERT, TFCP2, TH, TLR7, TNF, TOMM40, TPH1, TPH2, TYK2, UCN3, USP46, VAMP2, VEGFA, VIP, ZBTB16

Column: pone.0242773.s044.xlsx-s25_genelists_overlap-IBD
Genes (297): ACSL6, ADAD1, ADCY3, AGBL4, AGER, AGPAT1, AKAP13, AMT, ANKRD44, ANKRD55, ANKS1A, APEH, ARHGAP19, ASH1L, ATG16L1, ATG16L2, ATRNL1, ATXN2L, BACH2, BANK1, BATF, BCAS3, BCL9, BLTP1, BRD2, BRINP3, BSN, BTNL2, CACNA1C, CACNA2D1, CAMK2G, CAMKV, CAPZB, CARD8, CARD9, CAVIN1, CCDC169, CCDC38, CCDC85A, CCDC91, CCHCR1, CCNY, CD244, CD36, CD6, CDC37, CDC42SE2, CDKAL1, CEP43, CFB, CHD9, CHSY3, CIBAR2, CIITA, CLN3, CLSTN2, CLUL1, CNTNAP5, COL11A2, COL19A1, COL23A1, COL25A1, CPEB4, CRTC3, CSF2RB, CSMD1, CYLD, DAG1, DAP, DENND1B, DIP2B, DNAH11, DNAI4, DNAJC13, DNMT3A, DNMT3B, DOCK4, DSCAM, DUSP16, DZIP1, ELF1, EPHB2, ERAP2, ESRRG, F11, FBXL13, FCGR2A, FCHSD2, FDPS, FEN1, FERMT1, FHIT, FNIP1, FOS, FREM2, FUT2, GCKR, GDPD4, GNA12, GNG2, GPC6, GPR183, GPR35, GPR65, GPSM3, GRIN3A, GRK5, GRM5, GSDMB, HCN1, HDAC7, HDAC9, HLA-C, HLA-DOB, HLA-DQA2, HLA-DQB1, HLA-DQB2, HLA-DRA, HNF1A, HORMAD2, HPSE2, IFNGR2, IL10, IL17REL, IL18R1, IL18RAP, IL1R1, IL1R2, IL23R, IL26, IL27, IL2RA, IL3, IL33R, IL36R, IL7R, IMMP2L, INTS11, IP6K1, IPMK, IQCB1, ITGA9, ITGB6, ITLN1, JAK2, JAZF1, KAT6B, KAZN, KIF21B, KSR1, LACC1, LAMB1, LDLRAD3, LDLRAD4, LPXN, LSP1, LYRM4, MACROD2, MAML2, MAP3K8, MB21D2, MIER1, MINDY3, MIPEP, MLN, MON1A, MPP2, MST1, MST1R, MTMR3, MUC21, MYO5B, NAALADL2, NCF4, NDFIP1, NEDD4L, NELL1, NFKB1, NICN1, NKD1, NKX2-3, NOD2, NOS2, NOTCH1, NOTCH4, NPAS3, NPSR1, NR5A2, OSBPL3, OTUD3, PAK6, PARK7, PDE8A, PER3, PLCG2, PLCL1, PLPPR5, PNKD, POU5F1, PPP2R2B, PPP5C, PRIM2, PRKCB, PRPF18, PTGIR, PTPN2, PUS10, QPCT, RAB12, RAB6B, RADIL, RALGDS, RAPGEF5, RAPGEF6, RGS14, RHOA, RHOU, RIT1, RNASET2, RNF5, ROR1, RORC, RSPO3, RTEL1, RUNX3, SATB2, SBNO2, SCAMP3, SCN3A, SCUBE3, SEMA3F, SEMA6A, SFMBT1, SGCZ, SIDT1, SKAP2, SLAIN2, SLC14A2, SLC1A2, SLC22A23, SLC22A4, SLC35D1, SLC9A2, SLC9A4, SLCO1B3, SMAD3, SNX20, SORCS1, SORCS2, SP140, SPOCK1, SPON1, SRPK1, STAT3, STAT4, SULF2, TAB1, TAGAP, TAP1, TAP2, TBC1D1, TCF19, TCF4, TCTA, TEK, TET2, TEX9, THADA, TM9SF4, TMEM258, TMEM47, TNFSF15, TNFSF8, TNXB, TRAIP, TSPAN14, TTC6, TTL, TUBD1, TYK2, UBE2L3, USP4, VAMP3, VSTM4, WDR27, WDR46, ZBTB16, ZDHHC23, ZFP90, ZFPM2, ZGPAT, ZMIZ1, ZNF300, ZNF311, ZNF365, ZNF532, ZNF831

Column: pone.0242773.s044.xlsx-s25_genelists_overlap-Ary
Genes (444): ABAT, ABCB1, ABL2, ACER3, ACSM1, ACTA2, ACTN4, ACYP2, ADAM17, ADAMTS18, ADGRD1, ADGRV1, ADORA3, ADRB3, AGPAT5, AGXT2, AHCYL2, AKT3, ALG9, ALK, ANGPT1, ANK3, ANKRD33B, ANTXR1, AP1G2, APOA2, APOB, ARHGAP24, ARHGAP25, ARHGEF3, ARID5B, ARL5B, ARRB1, ASAP2, ASS1, ATF1, ATP1A2, BAZ1B, BAZ2B, BCKDK, BCL10, BCL2, BCL7C, BMP3, BRINP3, BRIX1, BTK, BUB1B, C1GALT1, C1S, CA10, CABIN1, CACNA1C, CACNA2D1, CACNB2, CADPS, CAPZA1, CASQ2, CAV1, CCDC141, CD46, CD48, CDH13, CDH4, CDH8, CDHR3, CDKL1, CDKN1A, CDKN3, CENPO, CEP85L, CES1, CGREF1, CHD6, CHKB, CHL1, CHRM2, CHRM3, CHRNA5, CHRNB4, CISD2, CLCN6, CLCNKA, CLMN, CLSTN2, CMYA5, CNPY3, CNTN5, COL13A1, COL24A1, COL4A1, COPS5, CPA6, CPNE5, CPNE8, CPQ, CPS1, CRIM1, CRYAB, CSF3R, CSMD1, CTNNA2, CXCL9, CYFIP2, CYP2C18, CYP2C19, CYP2C8, CYP2C9, CYP4F2, DAB2IP, DARS1, DCLK1, DCP1A, DDAH1, DDX10, DEGS2, DEPTOR, DHX33, DLG2, DLGAP1, DLGAP5, DNAJC21, DOCK4, DRD2, EBF1, EFNA5, ELANE, ELAVL2, EML6, ENTREP2, EPC1, EPHB1, ERBB4, ESR1, FABP7, FADS1, FAM149B1, FAM169A, FAM47E, FARS2, FAS, FAXC, FBXL17, FBXL19, FGG, FNDC3B, FOXO1, FRMD4A, FRMD6, FSTL1, FSTL5, FUS, FXN, GABRA4, GABRR1, GAD1, GALNT13, GALNT17, GAS7, GCH1, GHSR, GIGYF1, GJA5, GNAI1, GOSR2, GPC6, GREB1, GRIA1, GRM5, GRM8, HAVCR2, HCN4, HEATR5B, HEG1, HGD, HIF1A, HOMEZ, HPX, HS3ST4, HSD17B12, HTRA1, IAH1, IDE, IGFBP7, IGSF21, IKBKB, IL12B, IL1RAP, IL6R, IMPA2, IP6K2, IRS1, ITGA1, ITGA9, ITGAL, ITGAM, ITGAX, ITPR2, KAT8, KCNC2, KCNH8, KCNIP4, KCNMA1, KCNN3, KCNQ1, KCTD1, KCTD10, KIAA1549L, KIAA1755, KLHL1, KLHL21, KRT13, LAMA1, LAMB1, LAPTM4B, LDAH, LDLRAD4, LGALS4, LGR5, LINGO2, LIPA, LNPK, LPAR1, LPAR6, LRFN5, LRP1B, LRRC4C, LRRC63, LYAR, MAGI1, MAGI2, MAML2, MAP2, MAP3K5, MAPK1, MAPK6, MBD5, MCOLN2, MCPH1, MMS19, MSH3, MSI1, MTHFR, MTPN, MYH11, MYH6, MYO16, MYOCD, NACA, NAE1, NALF1, NAV2, NCALD, NCEH1, NCKIPSD, NCOA1, NFIA, NFIB, NGEF, NKAIN2, NKX2-5, NLRP11, NLRP12, NMNAT2, NOS1AP, NPPA, NRG1, NRG3, NUCB2, NUCKS1, OCA2, OPCML, OR1I1, OR2L13, ORC4, OSBP2, P2RX7, PADI3, PAK5, PARP12, PARP4, PCMTD1, PCNX2, PCSK5, PCSK6, PDE11A, PDE8A, PEBP4, PIEZO2, PIGQ, PIP5K1B, PITX2, PKHD1, PLCE1, PLSCR4, PLXNA4, PMVK, POU6F2, PPM1H, PPP2R2B, PPP4C, PRDM16, PRKCA, PRKCH, PRKG1, PRPF3, PRR14, PTBP2, PTK2, PTPN13, PTPRM, PTPRT, PXDNL, PYCARD, PYGB, RAB3GAP1, RAB40C, RAD1, RAI14, RALYL, RAP1GAP2, RAPGEF3, RASGRF1, RBFOX1, RBM20, RBPMS, RFX4, RNF103-CHMP3, RNF157, RNF40, RNLS, ROCK2, ROR2, RPRD1A, RSAD2, RSPH6A, RUNX1, RYR2, SCN10A, SCN5A, SDHA, SDHB, SEC31B, SELENOI, SERPINA2, SERPINB11, SERPINI1, SETBP1, SETD1A, SGCZ, SIN3A, SIPA1L1, SLC10A7, SLC12A9, SLC25A20, SLC25A45, SLC2A10, SLC2A4, SLC35F1, SLC38A8, SLCO3A1, SMAD3, SNTG1, SNX29, SOAT1, SORBS1, SORCS1, SPEF2, SPEG, SPHKAP, SPSB1, SPTA1, SRCAP, SSUH2, ST8SIA2, STARD3NL, STAT3, STX1B, STX4, SULT2A1, SUSD1, SYCP2L, SYDE2, SYNE2, SYT10, TAFA2, TANC1, TASP1, TBC1D1, TBX5, TCF21, TCF7L1, TCF7L2, TENM4, TERF1, TET3, TFPI, TGFB2, TGFBR3, THSD4, TK1, TKT, TLK1, TMC3, TMEFF2, TMEM132D, TMEM135, TMEM232, TMEM26, TMEM87B, TNFRSF10D, TNFRSF9, TP73, TRAF1, TRIM55, TRIM67, TRPM5, TTC23L, TTN, TUBA8, UBE3C, UFSP1, UPB1, USP6NL, VAV3, VKORC1, VPS13B, VTI1A, VWA3B, WDR86, WNK2, WNT8A, WT1, YWHAQ, ZBTB16, ZCCHC24, ZEB2, ZFHX3, ZFPM2, ZNF385B, ZNF385D, ZNF516, ZNF518A, ZNF536

Column: pone.0242773.s044.xlsx-s25_genelists_overlap-T1D
Genes (153): ABCF1, ABHD16A, ACOXL, ADAD1, ADAMTS9, AFF3, AGBL1, AGER, AGPAT1, AMZ1, AP4B1, APLF, APOM, BACH2, BAG6, BLTP1, BNC2, BRD2, BTNL2, C1QTNF6, C2, CAPSL, CD226, CD69, CENPW, CFB, CFDP1, CLEC16A, CLEC2D, CNTN6, COL1A2, CTLA4, CTSB, CTSH, CUX2, DDX39B, DNAH2, DNAH8, DNAJC25, DUSP16, EFCAB8, EFR3B, EHMT2, ERBB3, ERBB4, FCRL3, FLI1, FLOT1, FSTL4, FUT2, GAB3, GLIS3, GPANK1, GPSM3, GRIK2, GSDMB, HECTD4, HLA-B, HLA-C, HLA-DOB, HLA-DPA1, HLA-DPB1, HLA-DQA1, HLA-DQA2, HLA-DQB1, HLA-DQB2, HLA-DRA, HORMAD2, HPSE2, HSPA1B, HSPA1L, IFIH1, IGF2, IL10, IL2, IL2RA, IL7R, INS, KANSL1, LMO7, LPAR3, LST1, LTA, LY6G5B, LY6G5C, LY6G6C, MAD1L1, MAGI3, MAPK14, ME3, MICA, MICB, MSH5, MUC21, MUCL3, NAA25, NCALD, NDUFS1, NOTCH4, NRIP1, OPCML, PDE4A, PGM1, PLOD2, POLR1H, POU5F1, PPP1R18, PPT2, PRKCQ, PRKD2, PRRC2A, PSMB8, PSORS1C1, PTPN2, RASGRP1, RNF10, RNF39, RNF5, RPS26, SAA2, SGF29, SH2B3, SIRPG, SKAP2, SKIC2, SLC36A1, SLC36A4, SLC44A4, STAT4, TAP1, TAP2, TCF19, TENM2, TENM4, TH, THADA, TMEM170A, TNFRSF1B, TNXB, TRIM31, TRIM40, TULP4, TYK2, UBASH3A, UBE2G1, VARS2, VGLL4, VWA7, WHR1, ZFP36L1, ZNF451, ZNF536, ZPBP2
